Paper: PMC8248057
Gene lists read by software from the paper's tables and supplementary files (Rummagene). Names were converted to human gene symbols, whatever the organism studied; row order is not kept.

Column: PD-41-896-s002.docx-1-Genes
Caption: Supplementary Material 2  Click here for additional data file
Genes (84): CFTR, TPP1, MCOLN1, GALT, CLN5, SGCA, SLC26A4, HEXA, AGL, NEB, LAMB3, SLC22A5, FANCA, GAA, ALDH3A2, HOGA1, BTD, ERCC6, BBS2, MEFV, PKHD1, GNE, MAN2B1, AMT, IDUA, PCCA, ASPA, ARSA, ALG6, PEX1, GALC, POMGNT1, NPC1, IVD, TCIRG1, RTEL1, FAH, RPS6KA5, CYP11B1, HBB, CAPN3, ACADM, LAMA2, NPHS2, ALDOB, BBS10, CBS, AIRE, USH2A, GLB1, EVC2, FANCC, ABCC8, HGSNAT, ACADVL, CPT2, GNPTAB, SMN1, G6PC1, ATP7B, PCCB, BCKDHA, GJB2, CTNS, PPT1, BCKDHB, PMM2, PCDH15, ALPL, VPS13B, GRHPR, ASS1, SMPD1, PAH, NPHS1, CYP27A1, FKRP, CYP21A2, CPS1, LRPPRC, GBA1, FKTN, MMACHC, BBS1
